Paper: PMC10891271
Source: Rummagene, which extracts columns of genes from supplementary tables. Genes are given as human symbols even where the study used another organism, and not in the table's order.

Column: 12975_2023_Article_1133.nxml-Table_1-Receptor_subtype
Genes (5): S1PR2, S1PR5, S1PR4, S1PR1, S1PR3
